Paper: PMC3355122
Gene lists read by software from the paper's tables and supplementary files (Rummagene). Names were converted to human gene symbols, whatever the organism studied; row order is not kept.

Column: pone.0037187.s001.xls-Feuil1-Unnamed_2
Caption: peptides, 452 of which were present in the specific HA+ sample (Figure 2A and **Table S1**)  List of identified proteins. Identification results from all samples were merged and proteins were grouped to respect the principle of parsimony. Only proteins identified by at least two peptides were retained. Proteins that have been previously established as palmitoylated (“Established”) or identified as candidates in previous proteomic screens (“Proteomics”) are indicated along with the corresponding reference. The list of references is below the table. The spectral index has been calculated as described in Fu et al. (J. Proteome Re., 2008;7(3):845–854). NA (not applicable): a spectral index is calculated only for proteins that are present in both HA+ and HA− samples. For the proteins that are not identified in one category of samples (HA+ or HA−), the averaged normalized spectral count of this sample is considered as equal to 0. Sc: spectral count; nsc: normalized spectral count (spectral count of a protein divided by the total number of assigned spectra in the corresponding sample). Exp1 to 3 correspond to the three biological replicates.(XLS)  Click here for additional data file
Genes (425): ACAT2, ACTB, ACTBL2, ACTC1, ACTG1, ACTR2, ACTR3B, ADAM10, ADAR, AFG3L2, AGPAT5, AHCY, ALB, ALDOA, ALDOC, ANXA4, APOBEC3C, ARCN1, ARPC3, ARPC4, ATP1A1, ATP2A2, ATP5F1A, ATP5F1B, ATP5PO, AUP1, B4GALT1, BET1, BET1L, BST2, BUB3, C1QBP, C8orf82, CANX, CAPZB, CASP14, CAV1, CCT2, CCT3, CCT4, CCT5, CCT6A, CCT7, CCT8, CD37, CD38, CD44, CD53, CD63, CD70, CD74, CD81, CD82, CD9, CFL1, CHCHD3, CISD2, CKAP4, CLIC1, CLIC4, CLTC, COMTD1, CORO1A, CORO1C, CTDSP1, CYB5B, CYB5R3, CYBB, DDOST, DDX1, DDX39A, DDX3X, DDX5, DHX15, DHX9, DLAT, DLD, DLST, DSP, EBAG9, EEF1A1, EEF1G, EEF2, EFTUD2, EIF2AK2, EIF2S1, EIF2S3, EIF3G, EIF4A1, EIF4A3, EIF5A, EIF6, ELAVL1, ENO1, ENO3, ENTPD1, ERGIC3, FABP5, FAM162A, FAS, FCER2, FLOT1, FLOT2, FUS, FYN, GAPDH, GATM, GLG1, GNA13, GNAI2, GNAI3, GNAS, GNB1, GNB2, GOLGA7, GSTO1, GSTP1, H1-2, HDAC1, HLA-A, HLA-B, HLA-C, HLA-DRA, HLA-DRB1, HLA-G, HMOX2, HNRNPA0, HNRNPA1, HNRNPA2B1, HNRNPA3, HNRNPC, HNRNPD, HNRNPDL, HNRNPF, HNRNPH1, HNRNPK, HNRNPL, HNRNPM, HNRNPR, HNRNPU, HNRNPUL1, HNRNPUL2, HRAS, HSP90AA1, HSP90AB1, HSPA5, HSPA6, HSPA8, HSPA9, HSPD1, ICOSLG, IDH3A, IFI16, IFITM1, IGF2BP3, ILF2, ILF3, IMPDH2, IRAG2, IRF4, ITPA, JUP, KARS1, KHSRP, KIAA2013, KPNB1, LAMTOR1, LAP3, LAPTM5, LARP4, LARP4B, LAT2, LCK, LCP1, LDHA, LDHB, LGALS1, LHFPL2, LMNB1, LNPEP, LRRFIP1, LSP1, LYZ, M6PR, MATR3, MBLAC2, MCM7, MCU, MGST1, MGST3, MLEC, MREG, MRPL12, MRPL39, MRPS18B, MS4A1, MT-CO2, MTCH2, MTDH, MX1, NDUFS1, NDUFS7, NDUFS8, NDUFV1, NDUFV2, NEK9, NNT, NONO, NPC1, NPM1, NRAS, NSUN2, NSUN5, NUCLEOLIN, NUP210, OCIAD2, OTUB1, P2RX4, PA2G4, PABPC1, PAICS, PCBP1, PCBP2, PCNA, PDHA1, PDHB, PDIA3, PECAM1, PFN1, PGK1, PHB1, PI4K2A, PIP4P1, PKM, PLSCR1, PLSCR3, POLR2H, PPIA, PPIB, PPIF, PPP1CB, PPP1CC, PRAF2, PRDX1, PRDX3, PRDX6, PRMT1, PRPF19, PRPS2, PRPSAP2, PSEN1, PSMA5, PSMA6, PSMB1, PSMB2, PSMB3, PSMB6, PSMB8, PSMB9, PSMC3, PSMD2, PTBP1, PTGES3, PTPN1, PTPN6, PTRH2, PTTG1IP, PUS1, RAB10, RAB14, RAB1A, RAB1B, RAB5C, RAB7A, RAB8A, RAB8B, RAC1, RAC2, RACK1, RALA, RALB, RAP1A, RAP2A, RAP2B, RAP2C, RBM4B, RFC2, RFTN1, RGS19, RHOG, RHOQ, RNH1, RPA1, RPL10, RPL10A, RPL11, RPL12, RPL13, RPL18, RPL22, RPL23, RPL28, RPL3, RPL30, RPL35A, RPL4, RPL5, RPL8, RPL9, RPLP0, RPN1, RPS11, RPS12, RPS14, RPS15A, RPS16, RPS2, RPS20, RPS23, RPS27A, RPS27L, RPS28, RPS3, RPS3A, RPS4X, RPS5, RPS6, RPS8, RPS9, RPSA, RRAS, RRAS2, RTCB, RUVBL1, SCAMP1, SCAMP2, SCAMP3, SCARB1, SCARB2, SDHA, SDHB, SEC22B, SEC61B, SF3B3, SLC1A1, SLC1A4, SLC1A5, SLC25A3, SLC25A5, SLC25A6, SLC38A1, SLC44A1, SLC44A2, SLC7A1, SNAP23, SND1, SPCS2, SRSF3, SRSF7, SSR4, STARD3NL, STOM, STRAP, STX10, STX11, STX12, STX6, STX7, STX8, SVIP, SYNCRIP, TAGLN2, TAP1, TAPBP, TCP1, TFRC, TIMM50, TMEM134, TMEM184C, TMEM219, TMEM222, TMEM63A, TMPO, TMPPE, TMX1, TNFRSF8, TNFSF9, TOMM40, TRA2B, TRAF3IP3, TRAPPC3, TRIM25, TRIM28, TSPAN33, TUBA1B, TUBA4A, TUBA4B, TUBB, TUBB3, TUBB4B, TUBB6, TXN, TXNL1, U2AF1, UBE2M, UBE2N, UFC1, UPF1, UQCC2, UQCRFS1, VAMP3, VAMP4, VAMP5, VAMP7, VCP, VDAC1, VDAC2, VDAC3, VIM, WARS1, WDR1, XRCC5, YWHAQ, YWHAZ, ZDHHC13

Column: pone.0037187.s003.xls-Feuil1-Unnamed_1
Caption: [12], [14]–[16], [19], [21], [31] and 11 novel potential palmitoylated proteins (Tables S2 and **S3**)  Candidate palmitoylated proteins. Proteins meeting our criteria of potential palmitoylation are listed. They include well-established palmitoylated proteins («Established»), proteins previously identified as candidates in proteomic screens («Proteomics»), and novel candidates («Novel»). They are classified according to their associated biological process as indicated in the Human Protein Reference Database and manually reviewed. NA (not applicable): no SpI was calculated for proteins identified exclusively in HA+ samples.(XLS)  Click here for additional data file
Genes (95): ADAM10, ALB, AUP1, B4GALT1, BET1, BST2, C8orf82, CANX, CD44, CD53, CD63, CD70, CD74, CD81, CD82, CD9, CKAP4, ENTPD1, ERGIC3, FAM162A, FAS, FCER2, FLOT1, FLOT2, FYN, GNA13, GNAI2, GNAI3, GNAS, GOLGA7, HLA-B, HLA-C, HLA-G, HRAS, IFITM1, KIAA2013, LAMTOR1, LAT2, LCK, LNPEP, M6PR, MBLAC2, MCU, MLEC, MREG, MRPL12, MRPS18B, MS4A1, MTDH, NRAS, PECAM1, PI4K2A, PIP4P1, PLSCR1, PLSCR3, PPIF, PRAF2, PSEN1, PUS1, RALA, RALB, RAP2A, RAP2B, RAP2C, RFTN1, RPL3, RPL4, RRAS, RRAS2, SCAMP1, SCAMP2, SCAMP3, SCARB1, SCARB2, SLC1A4, SLC1A5, SLC44A1, SNAP23, STARD3NL, STOM, STX11, STX12, STX6, STX7, STX8, TFRC, TMEM184C, TMEM222, TMEM63A, TMX1, TNFRSF8, TRAF3IP3, TRAPPC3, VAMP3, VAMP7
